Paper: PMC11941749
Gene lists read by software from the paper's tables and supplementary files (Rummagene). Names were converted to human gene symbols, whatever the organism studied; row order is not kept.

Column: cells-14-00460.nxml-Table_1-PDE_Family
Genes (6): PDE9A, PDE10A, PDE4A, PDE2A, PDE5A, PDE11A

Column: cells-14-00460.nxml-Table_3-AKAP
Genes (8): AKAP9, AKAP1, PALM2AKAP2, AKAP12, AKAP6, AKAP5, AKAP13, AKAP7
